Paper: PMC7691749
Gene lists read by software from the paper's tables and supplementary files (Rummagene). Names were converted to human gene symbols, whatever the organism studied; row order is not kept.

Column: main.nxml--Analyte; main.nxml--Panel_1; mmc2.xlsx-Supp_Table_2-Supplemental_Table_2_Cross_Reactivity_of_Analytes_per_Panel; mmc2.xlsx-Supp_Table_2-Unnamed_10
Genes (10): ANG MMP10 SERPINA1 APOE CXCL8 SDC1 CA9 SERPINE1 MMP9 VEGFA
